Paper: PMC13736490
Source: Rummagene, which extracts columns of genes from supplementary tables. Genes are given as human symbols even where the study used another organism, and not in the table's order.

Column: 41598_2026_64633_MOESM1_ESM.docx-17-Gene
Genes (36): AICDA, CASR, CCDC91, CD86, CDKN1B, CNP, CREBL2, CSTA, CSTB, DUSP16, FAM162A, FAR2, FBXO40, GAPDH, GPR19, IFFO1, KLHL42, KPNA1, LPAR5, M6PR, MAN1A2, MANSC4, MFAP5, MIX23, MRPL51, MRPS35, NANOG, NCAPD2, NOP2, PHC1, PTHLH, RIMKLB, SCNN1A, SLC2A14, TAPBPL, VAMP1

Column: 41598_2026_64633_MOESM1_ESM.docx-17-Gene_1
Genes (38): C1R, C1S, CASP2, CD4, CDCA3, CLCN1, CLSTN3, COPS7A, EMG1, ENO2, EPHA1, EPHB6, FAM131B, GNB3, GPR162, GSTK1, ING4, LAG3, LPCAT3, LRRC23, MLF2, P3H3, PEX5, PHB2, PIANP, PRSS2, PRSS3, PTMS, PTPN6, RAP1GAP, RBP5, TAS2R40, TMEM139, TPI1, TRPV6, USP5, ZNF384, ZYX
